Paper: PMC9513039
Source: Rummagene, which extracts columns of genes from supplementary tables. Genes are given as human symbols even where the study used another organism, and not in the table's order.

Column: Table_2.xlsx-Sheet1-Markers
Caption: the activity of immune-related pathways were calculated. The reference gene list is listed in **Table S2**  Click here for additional data file
Genes (26): B2M BTLA CCL16 CCL17 CCL5 CD1A CD2 CD4 CD40 CD83 CD8A CLEC4C CMA1 CXCL10 DDX4 EVI2B GPR146 HLA-E IDO1 IFNG IL12RB2 KLRC1 PDCD1 PMCH PRF1 VSIR

Column: Table_2.xlsx-Sheet1-Unnamed_2
Caption: the activity of immune-related pathways were calculated. The reference gene list is listed in **Table S2**  Click here for additional data file
Genes (24): CCL22 CD19 CD1E CD226 CD274 CD58 CD68 CXCL13 CXCR3 GZMA HLA-A HSD17B11 IFIT1 KLRF1 LAG3 LAIR2 LAMP3 MS4A2 PLAT SELP TBX21 TMPRSS6 TPO VSIR

Column: Table_2.xlsx-Sheet1-Unnamed_3
Caption: the activity of immune-related pathways were calculated. The reference gene list is listed in **Table S2**  Click here for additional data file
Genes (21): AHR CCL1 CCND1 CD160 CD209 CD27 CD70 CD8B CLEC5A CTLA4 CTSC CXCR5 GZMB HLA-C IFIT2 KDM6B LGALS9 SMAD2 TAP1 TGFBR2 TPSAB1

Column: Table_2.xlsx-Sheet1-Unnamed_4
Caption: the activity of immune-related pathways were calculated. The reference gene list is listed in **Table S2**  Click here for additional data file
Genes (16): CCL13 CD244 CD28 CXCL10 CXCL2 CXCR6 CYBB ICOSLG IFIT3 IL3RA LAPTM4B LGMN MEGF9 PDCD1LG2 STAT4 TNFRSF9

Column: Table_2.xlsx-Sheet1-Unnamed_5
Caption: the activity of immune-related pathways were calculated. The reference gene list is listed in **Table S2**  Click here for additional data file
Genes (15): CCL14 CD274 CD38 CD40LG CXCL13 FUCA1 GATA3 HLA-DQB1 ICOS IRF7 MNDA NECTIN3 PLAUR SLAMF1 TFRC

Column: Table_2.xlsx-Sheet1-Unnamed_6
Caption: the activity of immune-related pathways were calculated. The reference gene list is listed in **Table S2**  Click here for additional data file
Genes (15): AIM2 CD80 CTLA4 CXCL9 GPNMB HLA-DQB2 ICOS IL12RB2 IL26 IRF8 ISG20 NLRP12 RNF145 TGFBR3 TNFSF14

Column: Table_2.xlsx-Sheet1-Unnamed_7
Caption: the activity of immune-related pathways were calculated. The reference gene list is listed in **Table S2**  Click here for additional data file
Genes (14): GNLY HAVCR2 HLA-DQA2 HS3ST2 IL11RA LILRA4 LTA MMP7 MX1 NETO2 PADI4 PDCD1LG2 SLAMF1 TNFSF15

Column: Table_2.xlsx-Sheet1-Unnamed_8
Caption: the activity of immune-related pathways were calculated. The reference gene list is listed in **Table S2**  Click here for additional data file
Genes (14): ADAT2 CCL11 CSF2 GZMB HLA-DQA1 ICAM1 LAG3 LGMN MX2 PHEX SELL TIGIT TNFRSF18 TNFSF18

Column: Table_2.xlsx-Sheet1-Unnamed_9
Caption: the activity of immune-related pathways were calculated. The reference gene list is listed in **Table S2**  Click here for additional data file
Genes (13): CD70 CHST2 HLA-A IFNG IL4I1 LAIR1 MMP9 MX2 PLD4 RSAD2 TNFRSF25 TNFSF4 TRANK1

Column: Table_2.xlsx-Sheet1-Unnamed_10
Caption: the activity of immune-related pathways were calculated. The reference gene list is listed in **Table S2**  Click here for additional data file
Genes (12): CTLA4 CXCL9 HLA-DMA IL12A IL33 PTCRA TIGIT TM4SF19 TNFRSF4 TNFSF10 TNFSF8 TNFSF9

Column: Table_2.xlsx-Sheet1-Unnamed_11
Caption: the activity of immune-related pathways were calculated. The reference gene list is listed in **Table S2**  Click here for additional data file
Genes (8): ANXA1 CXCL12 HLA-DOB ICOSLG IL12B NFE2L3 TNFRSF8 TNFSF9

Column: Table_2.xlsx-Sheet1-Unnamed_12
Caption: the activity of immune-related pathways were calculated. The reference gene list is listed in **Table S2**  Click here for additional data file
Genes (7): CXCL10 HLA-DRB1 IRF1 KIR3DL1 LIMA1 TLR2 TNFRSF9

Column: Table_2.xlsx-Sheet1-Unnamed_13
Caption: the activity of immune-related pathways were calculated. The reference gene list is listed in **Table S2**  Click here for additional data file
Genes (7): BMPER CD86 HFE IL1R2 PLA2G2D PRF1 TNFSF14

Column: Table_2.xlsx-Sheet1-Unnamed_14
Caption: the activity of immune-related pathways were calculated. The reference gene list is listed in **Table S2**  Click here for additional data file
Genes (6): BMP8A HLA-B ICOS ITGA2 PDCD1 STAT1

Column: Table_2.xlsx-Sheet1-Unnamed_15
Caption: the activity of immune-related pathways were calculated. The reference gene list is listed in **Table S2**  Click here for additional data file
Genes (6): CXCL11 HLA-DRB5 HSDL2 LAIR1 MX1 TBX21

Column: Table_2.xlsx-Sheet1-Unnamed_16
Caption: the activity of immune-related pathways were calculated. The reference gene list is listed in **Table S2**  Click here for additional data file
Genes (5): HLA-DOA HMOX1 HTATIP2 IL21R TNFRSF8

Column: Table_2.xlsx-Sheet1-Unnamed_17
Caption: the activity of immune-related pathways were calculated. The reference gene list is listed in **Table S2**  Click here for additional data file
Genes (5): CD276 FKBP1A HLA-DPB1 IL17B TNFSF15

Column: Table_2.xlsx-Sheet1-Unnamed_18
Caption: the activity of immune-related pathways were calculated. The reference gene list is listed in **Table S2**  Click here for additional data file
Genes (5): HLA-DRA TIGIT TIRAP TNFRSF14 TNFRSF9

Column: Table_2.xlsx-Sheet1-Unnamed_21
Caption: the activity of immune-related pathways were calculated. The reference gene list is listed in **Table S2**  Click here for additional data file
Genes (5): CCR8 CD40 HLA-F SLC35F2 TNFRSF12A

Column: Table_2.xlsx-Sheet1-Unnamed_22
Caption: the activity of immune-related pathways were calculated. The reference gene list is listed in **Table S2**  Click here for additional data file
Genes (5): HLA-G IL21R SCARB1 TNFRSF4 TNFSF12

Column: Table_2.xlsx-Sheet1-Unnamed_23
Caption: the activity of immune-related pathways were calculated. The reference gene list is listed in **Table S2**  Click here for additional data file
Genes (5): AHCYL1 CD14 CSF3 HLA-DMB TNFSF14

Column: Table_2.xlsx-Sheet1-Unnamed_24
Caption: the activity of immune-related pathways were calculated. The reference gene list is listed in **Table S2**  Click here for additional data file
Genes (5): BLNK HHLA2 HLA-DPA1 SOCS2 TNFSF4

Column: Table_1.xlsx-Sheet1-Genes
Caption: Thirty-three PRGs were extracted from prior reviews and present in **Table S1**  Click here for additional data file
Genes (33): AIM2 CASP1 CASP3 CASP4 CASP5 CASP6 CASP8 CASP9 ELANE GPX4 GSDMA GSDMB GSDMC GSDMD GSDME IL18 IL1B IL6 NLRC4 NLRP1 NLRP2 NLRP3 NLRP6 NLRP7 NOD1 NOD2 PJVK PLCG1 PRKACA PYCARD SCAF11 TIRAP TNF
